Paper: PMC6518660
Source: Rummagene, which extracts columns of genes from supplementary tables. Genes are given as human symbols even where the study used another organism, and not in the table's order.

Column: 12951_2019_Article_496.nxml--TLR
Caption: mucosal permeability and facilitating microbe infiltration [22]. In order to test the safety of G2-S**1**  Real time PCR primer pairs used for quantification of human TLR mRNALR1TLR2TLR3TLR4TLR5TLR6TLR7TLR8TLR9TLR10
Genes (9): TLR10 TLR2 TLR3 TLR4 TLR5 TLR6 TLR7 TLR8 TLR9
